Gene lists read by software from the paper's tables and supplementary files (Rummagene). Names were converted to human gene symbols, whatever the organism studied; row order is not kept.

Genes (9): STAT6 CCL26 FCER1A MRC1 IL25 IL4 IL1B IL13 GATA3
Column: kgmi-09-05-1460014.nxml--Unnamed_0
Caption: expression in liver between Bb12 and placebo-treated pigs were compared at 17 days p.i. (**Table 1**)  Type2-associated gene expression in liver of A. suum-infected pigsMRC1GATA3IL25FCER1AIL13STAT6CCL26IL4IL1B

Paper: PMC6219643
